Paper: PMC12393091
Gene lists read by software from the paper's tables and supplementary files (Rummagene). Names were converted to human gene symbols, whatever the organism studied; row order is not kept.

Column: itt-14-901.nxml-Table_1-Groups
Genes (7): WHR1 BAG6 CLIC1 C6orf47 PRB3 MSH5 GPANK1
